Paper: PMC3709860
Gene lists read by software from the paper's tables and supplementary files (Rummagene). Names were converted to human gene symbols, whatever the organism studied; row order is not kept.

Column: v1.xml-Table_II-Gene_ID
Genes (17): MT3, TESMIN, FOXM1, DGKK, NOS2, GAPDH, CCL5, PTGS2, PXDNL, DUSP1, SCARA3, GPX5, DUOX2, APOE, HPRT1, BNIP3, CYGB
